Paper: PMC7655987
Source: Rummagene, which extracts columns of genes from supplementary tables. Genes are given as human symbols even where the study used another organism, and not in the table's order.

Column: Table_7.XLSX-TableS7-Unnamed_5
Caption: HW. We tested 1,521,346 CpG sites and identified 23 significant associations (Figure 3 and **Supplementary Table S7**)  Click here for additional data file
Genes (15): ABLIM2, CACNA1G, EIF4G1, GFI1, GSC, MKNK2, NGB, PITX2, SP9, ST6GALNAC4, STEAP3, TENM4, TFAP2A, UBE2O, VPS16

Column: Table_1.XLSX-Sheet1-Unnamed_1
Caption: have been cited as suitable reference genes in chicken heart (Hassanpour et al., 2018; **Supplementary Table S1**)  Click here for additional data file
Genes (12): ABLIM2, DAG1, GSC, MEAF6, NGB, PITX2, RPL13, SRRM1, TBX1, TBX4, THRSP, YWHAZ
